Gene lists read by software from the paper's tables and supplementary files (Rummagene). Names were converted to human gene symbols, whatever the organism studied; row order is not kept.

Genes (8): KDM6B, KDM6A, IRF4, EZH2, SUZ12, ALYREF, PABPC1, RPA1
Column: v1.xml-Table_1-Protein

Paper: PMC4686379
